Source: Rummagene, which extracts columns of genes from supplementary tables. Genes are given as human symbols even where the study used another organism, and not in the table's order.

Genes (7): CYP4F3, LTA4H, ALOX15, PLA2G2D, PLA2G1B, ALOX15B, CBR1
Column: 12944_2022_1713_MOESM1_ESM.docx-0-Genes
Caption: identify survival related genes from 58 AA metabolism genes. Seven good prognostic genes and **1**  Additional file 1: Supplement Table 1. Survival related AA metabolism genes

Paper: PMC9569099
